Source: Rummagene, which extracts columns of genes from supplementary tables. Genes are given as human symbols even where the study used another organism, and not in the table's order.

Genes (10): CCL2, CCN2, CXCL1, CXCL10, CXCL12, CXCL8, EGF, IL1B, IL6, VEGFA
Column: polymers-12-01237.nxml--Signaling_Molecules
Caption: cytokines and chemokines that are involved in the wound healing process are shown in **Table 3**  Major growth factors, cytokines and chemokines that participate in wound healingEGFFGFTGF-βPDGFVEGFCTGFCM-CSFIL-1IL-6TNF-αCXCL1CXCL8CXCL10CXCL12CCL2

Paper: PMC7362214
